Gene lists read by software from the paper's tables and supplementary files (Rummagene). Names were converted to human gene symbols, whatever the organism studied; row order is not kept.

Genes (7): FOXO1 HPRT1 FOXO4 ACTA2 COL3A1 COL1A1 FOXO3
Column: EMMM-10-276-s001.docx-0-Gene
Caption: 1B. Interestingly, when we analyzed FoxOs mRNA expression, FOXO3 was the most abundant form (**Appendix Fig S1A**)  Appendix  Click here for additional data file

Paper: PMC5801513
